Source: Rummagene, which extracts columns of genes from supplementary tables. Genes are given as human symbols even where the study used another organism, and not in the table's order.

Genes (10): AGRP, CD55, CXCL12, CXCL8, IFNG, IL16, IL1A, IL2, LEP, TNF
Column: 1471-2164-8-43.nxml--Gene
Caption: compared with those found in the same regions of the human orthologs, we identified **1**  SNPs identified in the same regions of human and rhesus macaque orthologsAGRPCXCL12DAFIFNGIL16IL1AIL2IL8LEPTNFTotal

Paper: PMC1803782
